Paper: PMC11618784
Gene lists read by software from the paper's tables and supplementary files (Rummagene). Names were converted to human gene symbols, whatever the organism studied; row order is not kept.

Column: 41467_2024_54958_MOESM4_ESM.xlsx-Supp_6d-Unnamed_3
Genes (5): ATF1, YY1, CREB1, HSF1, MYC
